Paper: PMC5062847
Gene lists read by software from the paper's tables and supplementary files (Rummagene). Names were converted to human gene symbols, whatever the organism studied; row order is not kept.

Column: 13046_2016_431_MOESM1_ESM.xls-Sheet1-Symbol
Genes (372): CASP14, TPD52L1, BCL6, TNFRSF10D, DDX20, CIDEA, STAMBP, HTT, CD40LG, ANXA4, CCL2, LTA, PIK3R2, NLRP1, TLR2, INHBA, TNFAIP3, TNFRSF18, TNFRSF6B, DEDD, GLO1, MCL1, AZU1, RARG, SOCS3, F2, HSPA1B, NLRC4, PROP1, BNIP1, NME5, SON, PLAGL2, MAPK1, MYO18A, TNFRSF25, BNIP3L, TNFSF14, TNF, APAF1, PLAGL1, TNFRSF9, ADORA1, CARD9, IL31RA, IKBKG, ZC3HC1, EDA, CD70, HPRT1, PRODH, RASA1, EDAR, BIRC5, TNFSF18, AVEN, RIPK1, HSPE1, YWHAZ, BCL2L10, CUL3, BCL2L13, DYRK2, BDNF, BNIP2, CD38, TNFRSF1B, BCLAF1, PRLR, ANXA1, EEF1A2, CARD10, HDAC1, BRAF, MAL, TNFRSF8, BCL2L1, CASP2, DAXX, POGK, LTBR, NPM1, MYBL2, BCL2L11, PLG, DAP, DCC, GFRAL, TRAF6, HIP1, LALBA, LGALS1, FOXL2, STAT5A, SAP30BP, CASP4, S100B, ABL1, SNCA, PDCD6, NUDT2, CBX4, TIMP3, HTATIP2, TP53, MAP3K10, NOX5, IFNB1, CASP6, CIDEB, SERPINB9, PCBP4, IGF1R, BIRC3, TRADD, TGFB1, NUPR1, BBC3, CUL5, STAT5B, AIFM2, PRKCA, CASP8AP2, PPP2R1B, ERCC3, LAMTOR5, GAPDH, FEM1B, AATF, DDIT3, CD40, IER3, FAIM, BTK, PPP1R13B, CASP9, NFKB1, HDAC3, COL4A3, STK17A, SPP1, PDCD5, EI24, BOK, DAPK1, BECN1, TBX3, TNFRSF1A, TRAF5, MYC, SPN, IL1A, PAK5, MAPK8, ERCC2, RPLP0, MPO, CIDEC, MX1, PTH, DEDD2, TNFSF15, CASP10, SMNDC1, TNFRSF21, ACTB, DDAH2, CASP3, MAPK8IP2, TP63, PRUNE2, NLRP3, ACVR1B, ALOX12, TNFSF10, PMAIP1, CFLAR, NKX3-2, PPP2R1A, PTEN, BIRC2, TMX1, INHA, TNFRSF19, BCL2A1, MBD4, DPF2, IL2, NOD2, CARD6, PRKCE, SFRP1, CD27, TRAF2, PSEN1, PRKCZ, MTCH1, CRADD, MALT1, MRTFA, DAPK2, BIRC6, EIF2AK3, CUL1, CARD18, HIPK3, PLEKHF1, IFI16, ATF5, BABAM2, SST, ERN1, TESMIN, CEBPB, TNFRSF10B, FASTK, IFT57, RTN4, HSPB1, CASP7, MOAP1, NRG2, BCL2, DAP3, PPP2CA, PRDX2, CEBPG, BAG4, STAT1, NFKB2, TNFRSF10A, MADD, BAG3, CARD14, MSH6, SERINC3, API5, RPS3A, TBK1, PML, PEA15, AKT1, BAK1, IL19, NLRP2, DAD1, CD5, CD2, LCK, VEGFA, ERN2, APOE, PYCARD, CRYAB, NTF3, IL18, NOTCH2, NGFR, VCP, TRAF3, GSTP1, HRK, DHCR24, RUNX3, TP73, HIPK2, TP53I3, FASLG, CFDP1, NAIP, DAPK3, FADD, SEMA4D, PIDD1, AIFM3, BID, TNFSF8, CRYAA, CASP5, PIM2, SIPA1, TRAIP, NDUFA13, SSTR3, HSP90B1, SFN, IL10, RIPK2, PRKRA, CUL4A, CYCS, CUL2, BCL10, BCL3, CASP1, LTB, PAX7, NLRP12, TRAF7, FAIM2, RIPK3, TBX5, TSC22D3, F2R, GPX1, NOL3, TIA1, IFI6, FOXO1, SPHK1, ZNF443, SOCS2, BAG1, ALOX15B, BNIP3, BAX, BFAR, BIRC7, OPA1, CHEK2, CDKN1A, TIAL1, DIABLO, B2M, ERC1, NDUFS3, GRM4, TRIAP1, UNC13B, SERPINB2, BIK, XIAP, FAS, HMGB1, CD28, BCL2L2, BAD, MAP3K5, UTP11, RNF7, TNFAIP8, IFNA2, PRKAA1, IFNG, GDNF, PIK3CA, FOXO3, CRIPTO, TAX1BP1, TP53BP2, AIFM1, CARD11, TPT1, NME3, SH3GLB1, RELA, HSPA9, CASP8, DBP, VHL, STK17B, POLB, SART1, IKBIP, PROK2, CFL1, JMY, MAP3K20, POU4F1, COP1, BRCA1, NOD1

Column: 13046_2016_Article_431.nxml--Genes_involved_in_apoptosis
Caption: HOTTIP compared with empty vector U87-MG cells using the Apoptosis PCR 384HT Array (Table **2**)  List of significantly changed (fold change ≥ 1.5) genes involved in apoptosis with over-expression of HOTTIP relative to over-expression of empty vector in U87-MG cellsALOX15BBCL2A1BIRC3BNIP3BNIP3LBRECASP5CIDEACUL4ADCCGSTP1HIPK2IGF1RIL1AINHBAMAP3K10NLRP3NRG2PLAGL1PLAGL2PMLPOGKPOU4F1SH3GLB1TBX5TIAF1TIMP3TNFRSF1BTP63TP73TRADD
Genes (31): CUL4A, CIDEA, TP63, NLRP3, TP73, BIRC3, BNIP3L, BNIP3, GSTP1, PLAGL1, HIPK2, TIMP3, TBX5, MYO18A, ALOX15B, DCC, PLAGL2, PML, POU4F1, CASP5, POGK, SH3GLB1, IGF1R, NRG2, INHBA, BCL2A1, IL1A, TNFRSF1B, BABAM2, TRADD, MAP3K10
